Paper: PMC7188951
Source: Rummagene, which extracts columns of genes from supplementary tables. Genes are given as human symbols even where the study used another organism, and not in the table's order.

Column: Table_1.xlsx-Rarevariants-Gene
Caption: for a low call rate, and 11 (0.14%) were excluded for Hardy-Weinberger disequilibrium ( **Supplementary Table 1**)  Variants filtered-out during quality controls steps  Click here for additional data file
Genes (195): ABCB1, ABCC4, ABCG2, ACE, ACYP2, ADD1, ADH1B, ADRA1A, ADRA2A, ADRB2, ALDH1A1, ALDH1A2, ANKK1, ANKS1B, APOA5, APOE, ATIC, ATM, ATP2B1, BAG6, BPHL, C11orf65, C8orf34, CACNA1A, CACNA1S, CALU, CCHCR1, CES1, CETP, CFTR, CHRNA3, CHRNA5, CHRNB2, COL1A1, COL22A1, COMT, COQ2, CREB1, CRHR2, CYP11B2, CYP19A1, CYP1A1, CYP1A2, CYP1B1, CYP2A6, CYP2B6, CYP2C19, CYP2C8, CYP2C9, CYP2E1, CYP3A4, CYP3A5, CYP3A7-CYP3A51P, CYP4F2, DPYD, DRD2, DYNC2H1, EGF, EGFR, EIF2AK4, EPHX1, EPM2A, ERCC1, F5, FCER1A, FCGR2A, FCGR3A, FDPS, FKBP5, FLT3, G6PD, GALNT18, GGCX, GNB3, GP1BA, GRAMD1B, GRIK4, GRIN2B, GSTM1, GSTP1, HAS3, HIF1A, HLA-A, HLA-B, HLA-C, HLA-DPA1, HLA-DPB1, HLA-DQA1, HLA-DRB1, HMGCR, HSD11B1, HSPA1L, HTR1A, HTR1B, HTR2A, HTR2C, IFNL3, IGF2BP2, IL12B, IL1A, ITPA, KCNJ11, KIF6, KRAS, LAMA3, LINC02210-CRHR1, LPA, LTC4S, MALRD1, MC4R, METTL21A, MTHFR, MTRR, NAT2, NEDD4L, NOS1AP, NQO1, NT5C1A, NT5C2, NUDT15, OPRD1, OPRM1, OR4B1, PNPLA3, POLR1G, POLR2A, PRKCA, PRP4K, PRRC2A, PTGFR, PTGS1, RIPK1, RRM2B, RYR1, SCN1A, SCN2A, SCNN1B, SEMA3C, SERPINB1, SERPINB6, SH2B1, SLC12A3, SLC12A8, SLC1A1, SLC22A1, SLC22A11, SLC22A12, SLC22A16, SLC22A2, SLC22A23, SLC22A3, SLC22A4, SLC22A5, SLC22A6, SLC22A7, SLC22A8, SLC28A3, SLC2A2, SLC31A1, SLC6A4, SLCO1A2, SLCO1B1, SLCO1B3, SLCO2A1, SLCO2B1, SOD2, STX1B, STXBP6, SULT1A1, SULT1A2, SULT2B1, TANC1, TCF7L2, TNF, TNFRSF11A, TNFRSF11B, TNFRSF1A, TNFRSF1B, TOP2A, TP53, TPMT, TXNRD2, TYMS, UGT1A8, UGT2A1, UGT2B10, UGT2B15, UGT2B7, UMPS, VDR, VKORC1, WTAP, XPC, XRCC1, YEATS4

Column: Table_1.xlsx-Monomorphic-Gene
Genes (160): ABCB1, ABCC4, ABCG2, ACE, ACYP2, ADD1, ADH1B, ADRA1A, ADRB2, ALDH1A1, ALDH1A2, ANKK1, ANKS1B, APOE, ATIC, ATM, ATP2B1, BAG6, BPHL, C11orf65, CACNA1A, CACNA1S, CALU, CES1, CETP, CFTR, CHRNA3, CHRNA5, CHRNB2, COL1A1, COL22A1, COMT, COQ2, CREB1, CRHR2, CYP11B2, CYP19A1, CYP1A1, CYP1A2, CYP1B1, CYP2A6, CYP2B6, CYP2C19, CYP2C8, CYP2C9, CYP2E1, CYP3A4, CYP3A5, CYP3A7-CYP3A51P, CYP4F2, DHRS1, DNAH5, DPYD, DYNC2H1, EGF, EGFR, EIF2AK4, EPHX1, EPM2A, ERCC1, F5, FCER1A, FCGR3A, FDPS, FLT3, G6PD, GALNT18, GGCX, GNB3, GP1BA, GRAMD1B, GRIK4, GRIN2B, GSTP1, HIF1A, HLA-B, HLA-C, HLA-DQA1, HMGCR, HSPA1L, HTR2C, IL12B, IL1A, ITPA, KIF6, LPA, MC4R, MTHFR, MTRR, NAT2, NEDD4L, NOS1AP, NQO1, NT5C1A, NT5C2, NUDT15, OPRD1, OPRM1, PNPLA3, POLR1G, POLR2A, PRKCA, PRP4K, PRRC2A, PTGFR, PTGS1, RIPK1, RRM2B, RYR1, SCN1A, SCN2A, SCNN1B, SEMA3C, SERPINB1, SERPINB6, SH2B1, SLC12A3, SLC12A8, SLC1A1, SLC22A1, SLC22A11, SLC22A12, SLC22A16, SLC22A2, SLC22A3, SLC22A4, SLC22A5, SLC22A6, SLC22A7, SLC22A8, SLC28A3, SLC6A4, SLCO1A2, SLCO1B1, SLCO1B3, SLCO2A1, SLCO2B1, SULT1A1, SULT1A2, TANC1, TCF7L2, TNFRSF11A, TNFRSF11B, TNFRSF1A, TNFRSF1B, TOP2A, TP53, TPMT, TXNRD2, TYMS, UGT1A8, UGT2A1, UGT2B10, UGT2B15, UMPS, VDR, VKORC1, WTAP, XPC, YEATS4

Column: Table_1.xlsx-Non-callfilter-Gene
Genes (73): ABCB1, ABCC4, ABCG2, ACE, ACYP2, ADRA1A, ADRA2A, ALDH1A1, ANKK1, APOA5, APOE, CACNA1A, CACNA1S, CCHCR1, CES1, CETP, CFTR, CHRNB2, COL1A1, COL22A1, COMT, CYP1A1, CYP1B1, CYP2A6, CYP2C19, CYP2C9, CYP4F2, DPYD, DRD2, EGFR, EPHX1, FCGR2A, G6PD, GRIK4, GRIN2B, HLA-B, HLA-DPB1, HLA-DQA1, HLA-DRB1, HTR2C, IFNL4, LPA, MTHFR, MTRR, NAT2, NEDD4L, NT5C2, OPRD1, OPRM1, PNPLA3, PRKCA, RYR1, SCN1A, SCN2A, SLC12A8, SLC22A1, SLC22A12, SLC22A2, SLC22A23, SLC22A3, SLC22A4, SLC22A5, SLC22A6, SLC22A8, SLCO1A2, SLCO1B1, SLCO1B3, SOD2, SULT2B1, TXNRD2, UGT2A1, XPC, XRCC1
